Paper: PMC7856896
Gene lists read by software from the paper's tables and supplementary files (Rummagene). Names were converted to human gene symbols, whatever the organism studied; row order is not kept.

Column: ADVS-8-2003049-s005.xlsx-MGT9_vs_MGT4_MGT11_pathways-Unnamed_24
Caption: Supplemental Table 4  Click here for additional data file
Genes (12): BAX, IRS1, STAT5A, SMAD1, MDM2, GSK3A, NRG1, MTOR, GJA1, NOTCH1, PAK1, PTEN
